Paper: PMC10076948
Source: Rummagene, which extracts columns of genes from supplementary tables. Genes are given as human symbols even where the study used another organism, and not in the table's order.

Column: noac212_suppl_supplementary_material.docx-0-ABL1
Caption: patient samples were collected under Institutional Review Board approval and were confirmed as melanomas (**Supplementary Figure 1A**)  Click here for additional data file
Genes (24): ALK CCND1 CDKN2B ARID1A CCND2 ATM APC BRCA1 DDX3X ARID2 ARID1B CDK6 CDKN2A CTNNB1 CDK4 CASP8 AKT1 BRCA2 CXCR4 BRAF DCC AKT3 EGFR BAP1

Column: noac212_suppl_supplementary_material.docx-0-ERBB2
Caption: patient samples were collected under Institutional Review Board approval and were confirmed as melanomas (**Supplementary Figure 1A**)  Click here for additional data file
Genes (24): GRIN2A KIT FGFR4 GNA11 EZH1 KDR GRM3 JAK3 FBXW7 ERBB4 GNAQ KRAS FGF3 FBXO4 FGFR3 EZH2 IDH2 HRAS FGFR2 IDH1 ERBB3 GNAS FLT3 FGF4

Column: noac212_suppl_supplementary_material.docx-0-MAP2K1_MEK1
Caption: patient samples were collected under Institutional Review Board approval and were confirmed as melanomas (**Supplementary Figure 1A**)  Click here for additional data file
Genes (22): MDM2 MITF NOTCH2 MLH1 PRC1 MMP8 MDM4 PIK3CA NF2 NTRK1 PDGFRA PRDM1 NRAS PRDM2 NOTCH1 PREX1 MYC NF1 PPP6C MAP3K3 PIK3CB PDGFRB

Column: noac212_suppl_supplementary_material.docx-0-PREX2
Caption: patient samples were collected under Institutional Review Board approval and were confirmed as melanomas (**Supplementary Figure 1A**)  Click here for additional data file
Genes (24): SMAD4 SMARCB1 RET RAC1 VHL TP53 RHOT1 STK24 SMARCA4 SNX31 SETD2 WHR1 RAC2 PTPRK STK11 TERT SOX10 TRRAP PTEN PTPRD TACC1 ROS1 SRC VAV3
